Paper: PMC7793324
Source: Rummagene, which extracts columns of genes from supplementary tables. Genes are given as human symbols even where the study used another organism, and not in the table's order.

Column: medi-100-e24227.nxml--Gene
Caption: phenotypes could result from the alternation of gene dosage owing to chromosomal gains or losses.[**2**]  Genes in the region of 1q21.1q21.2 based upon our casesGJA5GJA8NBPF11NBPF12PRKAB2FMO5CHD1LBCL9ACP6GPR89BNBPF24
Genes (10): ACP6, BCL9, CHD1L, FMO5, GJA5, GJA8, GPHRB, NBPF11, NBPF12, PRKAB2
